Source: Rummagene, which extracts columns of genes from supplementary tables. Genes are given as human symbols even where the study used another organism, and not in the table's order.

Genes (7): ALDH1A1, B3GALT4, CA9, HR, ITGB4, LAMB3, METTL1
Column: main.nxml--Symbol
Caption: prognostic signature DERs (one lncRNA and six mRNAs) were selected using a Cox-PH model (**Table 1**)  Information of 7 differentially expressed genes prognostic signatureHRRisky RNAsLINC00957METTL1CA9Protective RNAsB3GALT4ALDH1A1LAMB3ITGB4

Genes (317): ABCA7, ABCB8, ABCD1, ACVR1B, ADAMTS12, ADAMTS14, ADAT3, ADM, AEBP1, AGTPBP1, AHCYL2, AIG1, ALDH1A1, AMMECR1, ANAPC15, ANKRD42, AP1G2, ARHGAP29, ARL4A, ARL5B, ASPHD2, ATG16L2, ATP6V0E2, AXIN2, AZIN2, B3GALT4, BCAS4, BHLHE41, BMF, C19orf25, C1QTNF6, C2CD2L, CA9, CAMK1D, CAMK2D, CASP9, CBX4, CBX8, CCDC112, CCDC59, CCDC88B, CD40, CD82, CD84, CDK17, CDK2AP2, CDK4, CELF2, CGNL1, CLN5, CLPB, CLSTN3, CMKLR1, CRELD1, CREM, CTC1, CTDSP2, CTSF, CTSH, CYB561D1, CYGB, CYLD, DAGLB, DLC1, DNALI1, DOCK6, DPY19L3, DPY19L4, DPYD, DST, DUSP7, EGFR, ELAPOR2, EMID1, EML2, ENPEP, ENPP2, EOLA1, EPB41L1, EPC1, EPHB2, EZR, FAM89A, FAR2, FBXO44, FBXO6, FKBP7, FLCN, FMNL1, FOXS1, FRAT1, FRS2, FUOM, GATA6, GBP3, GDAP2, GLRB, GMDS, GMPR, GPR3, GPS2, GPX7, GZMM, HAUS7, HBEGF, HENMT1, HES6, HHIPL1, HIC2, HLA-DQA2, HOXB5, HOXC6, HRCT1, HSD11B2, HVCN1, HYAL1, IKBKG, IL18, INPP5E, INSR, IQCK, ITGAE, ITGB4, KCNE3, KCNJ12, KCNJ8, KCNMB4, KIAA0513, KIAA1755, KIF13B, KIT, KLHL21, KRABD3, LAGE3, LAMB3, LARP1B, LAT2, LCMT2, LDB2, LDLRAD4, LIFR, LMCD1, LMO7, LOXL3, LPAR5, LRRC61, LRRC75A, LRRN4CL, LRTOMT, MAN1A1, MAP1A, MAP3K14, MDM2, MED31, METTL1, METTL25, MGP, MIB2, MICB, MICU3, MLLT10, MPV17L, MRAS, MRPL53, MT1G, MT1X, MTM1, MYO1B, MYO1D, MYO6, MYPOP, N4BP3, NETO2, NEU3, NFAM1, NFKBIE, NGFR, NME7, NOS3, NREP, NRIP1, NRP1, NT5DC1, NUAK2, NUDT18, OCIAD2, OGN, OPA3, OSCP1, OSGIN2, PALD1, PARD6A, PDGFC, PELI3, PGAP1, PHLDB3, PHTF1, PIGL, PIM2, PIR, PITPNM1, PITX1, POLD4, PRKCA, PRRT3, PSD3, PSMA5, PSTPIP1, PTGDS, PTGFR, PTK2B, PTPDC1, PTPRD, PTPRG, PTPRJ, PUSL1, PXDN, RAB29, RAB3A, RANGRF, RAP1GAP2, RARRES2, RASSF5, RASSF7, RELB, RFX2, RGS14, RNASEH2C, ROR1, RPA3, RPS6KA1, RSPH3, RTN4RL2, RUFY2, SCLT1, SCML1, SCO1, SEC11C, SEMA4D, SERP2, SEZ6L2, SH3BP4, SHANK3, SHISA4, SIRAL2, SIRT5, SLC16A13, SLC25A14, SLC27A1, SLC35F5, SLC37A2, SLC5A3, SLC6A8, SLFN12, SMAD1, SNRK, SNX7, SOX7, SPAG4, SSX2IP, STAC3, STAM, STARD10, STAT5A, STAU2, STS, STX8, SUV39H2, TADA2B, TAF13, TDRD7, TDRKH, TEP1, TFB1M, THAP3, TIE1, TIGD2, TMEM102, TMEM107, TMEM220, TMEM81, TMTC4, TOX, TRAF1, TRAF3, TRIO, TRIP13, TSFM, TSKU, TSPAN12, TSPAN31, TTPAL, TUBA4A, TUFT1, TXNDC17, UCHL3, VAMP1, VLDLR, WASF3, YES1, ZBTB10, ZBTB12, ZCCHC14, ZMYM5, ZNF106, ZNF18, ZNF253, ZNF254, ZNF287, ZNF501, ZNF502, ZNF506, ZNF671, ZNF680, ZNF708, ZNF85, ZNHIT2
Column: mmc2.xlsx-Sheet1-Symbol
Caption: Supplementary data 2

Genes (56): ABCA7, ABCD1, ALDH1A1, AP1G2, ATP6V0E2, B3GALT4, CCDC88B, CDK2AP2, CTC1, CTSH, CYLD, DNALI1, DPYD, EML2, FBXO6, FLCN, FRAT1, GZMM, HIC2, HYAL1, IL18, ITGB4, KLHL21, LAMB3, LCMT2, LMCD1, LOXL3, LRRC75A, MAP1A, MAP3K14, MTM1, NUDT18, OCIAD2, PARD6A, PIM2, PIR, POLD4, PSTPIP1, PTK2B, RAB29, RARRES2, RASSF5, RELB, RGS14, RSPH3, SEMA4D, SHISA4, SIRT5, STAT5A, TADA2B, TDRD7, TEP1, TMEM102, TRAF1, VAMP1, ZNF18
Column: mmc7.xlsx-Sheet1-mRNA
Caption: Supplementary data 7

Genes (25): ABCD1, ALDH1A1, AMMECR1, AP1G2, B3GALT4, CA9, CCDC88B, CMKLR1, CYLD, FBXO6, GMDS, ITGB4, KLHL21, LAMB3, LCMT2, MAP3K14, METTL1, NREP, PIR, PTPRJ, RELB, SH3BP4, SIRT5, TDRD7, ZBTB12
Column: mmc4.xlsx-multicox-infor-sig-ID
Caption: Supplementary data 4

Genes (87): ABCA7, ABCD1, ALDH1A1, AMMECR1, AP1G2, ARL5B, ATP6V0E2, B3GALT4, CA9, CCDC88B, CDK2AP2, CDK4, CMKLR1, CTC1, CTDSP2, CTSH, CYLD, DNALI1, DPY19L3, DPY19L4, DPYD, DUSP7, EML2, EPHB2, FBXO6, FKBP7, FLCN, FMNL1, FRAT1, GBP3, GMDS, GPX7, GZMM, HIC2, HVCN1, HYAL1, IL18, ITGB4, KLHL21, LAMB3, LCMT2, LMCD1, LOXL3, LRRC75A, MAP1A, MAP3K14, METTL1, MTM1, NETO2, NREP, NUDT18, OCIAD2, PARD6A, PIM2, PIR, POLD4, PSTPIP1, PTK2B, PTPRJ, RAB29, RARRES2, RASSF5, RELB, RGS14, RSPH3, SEMA4D, SH3BP4, SHISA4, SIRT5, SLC16A13, STAT5A, STS, SUV39H2, TADA2B, TDRD7, TEP1, TIGD2, TMEM102, TRAF1, TRIP13, TSFM, VAMP1, WASF3, YES1, ZBTB12, ZNF18, ZNF85
Column: mmc3.xlsx-Sheet1-Symbol
Caption: Supplementary data 3

Paper: PMC7758551
